Paper: PMC11985493
Gene lists read by software from the paper's tables and supplementary files (Rummagene). Names were converted to human gene symbols, whatever the organism studied; row order is not kept.

Column: 41598_2025_97342_MOESM3_ESM.xlsx-Table_S1-Table_S1_Familial_genes_included_in_the_analysis
Genes (26): ITGA1 ITGA10 ITGA11 ITGA2 ITGA2B ITGA3 ITGA4 ITGA5 ITGA6 ITGA7 ITGA8 ITGA9 ITGAD ITGAE ITGAL ITGAM ITGAV ITGAX ITGB1 ITGB2 ITGB3 ITGB4 ITGB5 ITGB6 ITGB7 ITGB8

Column: 41598_2025_97342_MOESM3_ESM.xlsx-Table_S3-Table_S3_WCGNA_model_genes
Genes (881): ABCC3 ABCF2 ABITRAM ABRACL ACTA2 ACTG1 ACTG2 ACTN1 ACTN4 ADAM12 ADAM19 ADAM9 ADAMTS1 ADGRA2 ADGRL4 ADIPOR1 ADM AFAP1L1 AGA AHR AK2 AKT2 ALG2 ALG6 ALKBH5 ANG ANGPT2 ANKRD11 ANO6 ANPEP ANTXR2 ANXA1 ANXA2 ANXA4 ANXA5 AP1S2 APOBEC3F ARCN1 ARF4 ARF6 ARHGAP18 ARHGAP29 ARID5A ARL13B ARMC10 ARMCX6 ARPC5 ARRDC3 ARSK ASB6 ASPN ATF5 ATG4A ATL3 ATP10D ATP11C ATP13A3 ATP7A B2M B3GNT2 B3GNT5 BACE2 BCAS2 BCAT1 BCL10 BCL2L12 BCL3 BCL6B BDKRB2 BET1 BFAR BGN BICD1 BIRC2 BMP1 BNIP2 BTBD19 BTN2A1 BTN3A1 C14orf119 C19orf12 C1GALT1 C1GALT1C1 C1QTNF6 C1R C1RL C1S C1orf174 C1orf52 C5orf15 C8orf76 CALD1 CALU CAMK2D CANT1 CAP1 CAPZA1 CAPZB CARD8 CASP3 CASP4 CASP6 CASP7 CAST CAV1 CAV2 CAVIN1 CAVIN3 CCDC97 CCN2 CCNYL1 CD109 CD151 CD164 CD248 CD276 CD2AP CD44 CD58 CD9 CD93 CDC42 CDH11 CDH5 CDK7 CDR2 CEBPB CEBPD CEBPG CEMIP2 CEPT1 CERS2 CFH CFI CHI3L1 CHPF2 CHPT1 CHSY1 CISH CKAP4 CLCF1 CLEC5A CLIC1 CLIC4 CLP1 CMPK1 CMTM6 CMTR2 CNN3 COL12A1 COL15A1 COL18A1 COL1A1 COL1A2 COL3A1 COL4A1 COL4A2 COL5A1 COL5A2 COL6A1 COL6A2 COL6A3 COL8A1 COLGALT1 COQ2 COXFA4L2 CP CPD CPT2 CREB3L2 CRLF3 CROT CRTAP CRYZ CSDE1 CSNK1D CTBS CTHRC1 CTNNA1 CTNS CTTN CTTNBP2NL CUL1 CXCR4 CYB5B CYBRD1 CYFIP1 CYLD CYREN DAP DCBLD2 DCLRE1B DCN DCTD DDOST DDX20 DDX60L DEGS1 DLL4 DNAAF5 DNAJB1 DNAJC10 DNAJC2 DNAJC3 DNAJC8 DNASE1L1 DNM2 DOCK11 DOCK7 DOLK DPH2 DPH3 DPP9 DPY19L1 DR1 DRAM2 DSE DTX3L DUSP14 DUSP6 DYRK3 E2F4 ECE1 ECM1 EDEM1 EFEMP2 EFNB2 EHD2 EHD4 ELK3 ELMOD2 ELOA EMC1 EMC3 EMD EMILIN1 EMILIN2 EML4 EMP3 ENG ENPEP ENTPD7 EOGT EPHA2 ERAP1 ERBIN ERF ERI1 ERO1A ERP44 ERRFI1 ESM1 ESYT1 ETV6 EXOC3L1 EXOC3L2 EXOSC10 EXT2 FABP5 FADD FAIM FAM111A FAM114A1 FAM120AOS FAM20C FAM91A1 FAS FBLIM1 FBXO42 FEM1C FILIP1L FKBP15 FKBP9 FLNA FLT4 FN1 FNDC3B FOSL1 FOSL2 FOXS1 FPGT FRMD8 FSTL1 FUCA2 FURIN FYCO1 FZD1 GADD45A GALNT2 GALNT4 GALNT7 GBE1 GCA GCLM GDF15 GEM GIMAP2 GJA4 GK GLB1 GLRX2 GLT8D1 GNAI3 GNB1 GNG12 GNG5 GNPDA1 GNS GPBP1L1 GPC4 GPN1 GPR4 GPX8 GRWD1 GTF2B GXYLT1 GYS1 H6PD HCCS HDAC1 HECTD3 HEG1 HIC1 HK2 HLCS HLX HNRNPUL1 HPS3 HS2ST1 HSD3B7 HSPA5 HSPA6 HSPG2 HTRA3 HUS1 HYAL2 HYCC1 IBSP ICMT IFI16 IFIH1 IFNAR2 IFNGR2 IFRD1 IFT56 IFT57 IGF2R IGFBP2 IGFBP3 IGFBP4 IGFBP7 IKBIP IL10RB IL1R1 IL1RAP IPO4 IQGAP1 IQGAP2 IRAK4 IRF2 ISG20 ITGA1 ITGA3 ITGA4 ITGA5 ITGB1 ITPKC ITPRIP ITPRIPL2 JAK2 JUN KANK2 KCNE3 KCNE4 KCTD9 KDELR3 KIAA0040 KIAA0319L KIRREL1 KLF6 KMT5A KTI12 KYAT3 L3HYPDH LACTB LACTB2 LAMB1 LAMC1 LAMC3 LAMP2 LAP3 LAPTM4A LATS2 LCTL LDHA LEPROT LGALS3 LGALS8 LHFPL6 LIF LIMS1 LMAN1 LMNA LMO4 LOX LOXL1 LOXL2 LRCH1 LRP10 LRRC32 LRRC41 LRRC42 LRRC59 LRRC8C LRRFIP1 LTBP2 LUM LXN LYSMD3 LYST MAEA MAGOH MAGT1 MALT1 MAN1C1 MANBA MAP2K3 MAP3K20 MAP3K7CL MAP7D3 MAST2 MBD2 MBD4 MBNL1 MCAM MCL1 MCUB MEAF6 MEF2A MFSD1 MGAT2 MGP MIS18BP1 MLEC MLX MMP11 MMP14 MMP9 MMRN2 MOB1A MORC4 MOSPD2 MPZL2 MRC2 MSL3 MSN MTF1 MTMR11 MUL1 MXRA5 MXRA7 MYADM MYCBP MYD88 MYH9 MYL9 MYO1B MYO1C MYOF NADK NAMPT NANP NCK2 NCSTN NEDD1 NEK6 NEXN NFE2L2 NFIL3 NFKB1 NFKB2 NFKBIZ NFYC NIBAN1 NID2 NIP7 NIPSNAP3A NLN NMI NNMT NOTCH3 NOX4 NRAS NRBF2 NRP1 NSUN4 NUAK2 NUB1 NUMB NUP62 OCIAD2 OLFML2A OSBPL9 OSMR OSTC OTULIN OXA1L P3H1 P3H2 P4HA1 PABIR2 PABPC4 PAFAH2 PALLD PALM2AKAP2 PANK2 PARP14 PARP4 PARP9 PARS2 PBX3 PCDH18 PCOLCE PDGFRB PDIA4 PDIA5 PDIA6 PDK3 PDLIM1 PDLIM4 PDPN PELO PGK1 PGM2 PHC2 PHETA2 PHF13 PHLDA2 PHTF1 PICALM PINLYP PLA2G4A PLAT PLAU PLAUR PLEK2 PLEKHA4 PLEKHF2 PLIN2 PLK3 PLOD1 PLOD2 PLP2 PLS3 PLSCR1 PLVAP PLXDC1 PLXNA3 PMEPA1 PMM2 PNO1 PNP PNRC1 PNRC2 PODXL POGLUT3 POLR1F POSTN PPIC PPP1R15A PPP1R3B PPT1 PRICKLE3 PRKACA PRMT6 PROS1 PRSS23 PRXL2C PSMC2 PSMD2 PTBP3 PTDSS1 PTGIR PTMA PTPN12 PTTG1IP PTX3 PXN PYGL PYGO2 RAB11A RAB27A RAB34 RAI14 RALB RALBP1 RAP1A RAP1B RAP2B RAP2C RARRES2 RASSF3 RB1 RBMS1 RBP1 RBPMS RCAN1 RDH10 RECK RELB REST REXO2 RFT1 RFTN1 RGS3 RHOA RHOJ RHOQ RIGI RIOK3 RIPK1 RIT1 RNASE4 RNF145 RNF19B RNFT1 RNPEP RPA2 RPF1 RPN1 RPS6KA3 RRAGC RRBP1 RTCA RUFY1 RUNX1 S100A4 S100PBP S1PR3 SAMD9 SAMD9L SAP30 SBNO2 SCP2 SCPEP1 SDC1 SDCBP SDF4 SEC22B SEC24D SEC31A SELENON SEMA3F SERBP1 SERPINB8 SERPINE1 SERPINH1 SERTAD1 SERTAD3 SF3A3 SFT2D2 SH2B3 SH3GLB1 SH3KBP1 SH3PXD2B SHC1 SIAH2 SIKE1 SIPA1L2 SLAIN2 SLC10A3 SLC15A4 SLC16A1 SLC20A1 SLC25A24 SLC26A2 SLC29A1 SLC30A5 SLC30A6 SLC30A7 SLC33A1 SLC35A4 SLC35D1 SLC35E1 SLC35F5 SLC35F6 SLC39A1 SLC43A3 SLC66A3 SLC9A1 SLFN12 SLFN5 SMC5 SMPDL3A SMS SNAI2 SNAP23 SNAPC1 SNIP1 SNRNP40 SNX24 SNX5 SNX7 SNX9 SOAT1 SOCS1 SOCS3 SOCS6 SOD2 SPAG4 SPATS2L SPCS3 SPOCD1 SPON2 SPPL2A SPRY1 SPRY2 SPRY4 SRF SRPRA SRPX2 SRSF4 SSH1 STAT1 STAT3 STC1 STEAP3 STK17A STK24 STK3 STK38 STK40 STN1 STRA6 STT3A SUCLG2 SUMF1 SURF4 SUSD2 SUSD6 SVIL SWAP70 SYAP1 SYDE1 SYF2 SYPL1 SYS1 SZRD1 TAF12 TAF13 TAGLN TAGLN2 TANK TBC1D22B TBL2 TCAF2 TCEAL9 TCIM TEAD3 TENT5A TES TFB2M TFE3 TFG TGFB1I1 TGFB2 TGFBI TGFBR1 TGIF1 THBD THBS1 THRAP3 TICAM2 TIGAR TIMP1 TIPARP TLN1 TM2D1 TM2D2 TMCO1 TMED10 TMED4 TMED5 TMEM106C TMEM165 TMEM185B TMEM230 TMEM255B TMEM35B TMEM39A TMEM43 TMEM50A TMEM51 TMEM64 TMEM69 TMEM70 TMEM87B TMOD3 TMT1B TMTC3 TNC TNFAIP3 TNFAIP6 TNFRSF10D TNFRSF12A TNFRSF1A TNFRSF4 TOE1 TOR1A TOR3A TOR4A TP53RK TPGS2 TPM3 TPM4 TRAM1 TRAM2 TREM1 TRIOBP TSEN34 TTC27 TTF2 TTYH3 TUBA1B TUBA1C TUBB6 TWSG1 TXNDC5 UAP1 UBE2A UBE2K UBE2L6 UBE2Z UGCG USB1 USP15 UTP11 UTP15 VASN VASP VCL VCP VEGFA VIM VMP1 WARS1 WARS2 WASF2 WDR1 WDR77 WDTC1 WIPI1 WLS WRAP73 WTAP WWTR1 XBP1 XKR8 YBX3 YRDC YTHDF2 ZBTB21 ZC3HAV1 ZCCHC9 ZDHHC5 ZFP36L2 ZMPSTE24 ZNF217 ZNF267 ZNF347 ZNF416 ZNF436 ZNF468 ZNF574 ZNF684 ZNF701 ZNF765 ZNF790 ZNF816 ZNF845 ZNFX1
